Paper: PMC9421657
Gene lists read by software from the paper's tables and supplementary files (Rummagene). Names were converted to human gene symbols, whatever the organism studied; row order is not kept.

Column: jm1c01853_si_003.xlsx-US073-0016151-O_GVW001-01-p-000-Column1
Caption: jm1c01853_si_003.xlsx
Genes (359): PRKCQ, EPHA6, CSNK1E, EPHA1, PAK4, RIOK3, LCK, MAP3K11, MAST1, EPHA7, LIMK1, ERBB4, RIOK1, TAOK2, BMPR1A, WEE2, CDK7, CDK5, STK32C, DDR1, FGR, NTRK3, PKMYT1, EPHB3, DDR2, MAP4K2, AURKC, ABL2, CASK, MAP3K4, RAF1, CAMK2G, ACVR2A, RIPK1, EPHB2, TXK, CDKL1, BUB1, CDC42BPG, FGFR2, MAP2K2, EIF2AK2, PIK3CG, SRPK1, CDK11A, MAP3K20, DYRK2, RET, GRK4, AURKB, TNNI3K, IRAK4, NUAK1, NEK11, PIP5K1C, MINK1, MUSK, PAK5, GAK, PRKG1, CDKL2, HIPK1, CLK2, PIK3C2G, EPHB4, IRAK3, CAMK1G, BRSK1, CSNK1G1, MST1R, IRAK1, STK33, CIT, STK16, CDK14, MYLK, PIK3C2B, GSK3B, TAOK3, MAP3K9, PHKG1, NEK3, TTK, FRK, MELK, GRK1, TRPM6, PRKD2, CSNK1G3, STK25, MAP3K13, IKBKE, PRKD3, BRSK2, SBK1, ANKK1, MAPK8, CDK9, RIPK4, CDK18, MAK, LRRK2, ULK3, ULK2, NEK4, FGFR1, TEC, ERBB2, MET, PI4KB, CDK3, MAP2K6, ERBB3, HASPIN, PTK2B, TGFBR1, DAPK2, MAPK1, MAPK7, PRKCE, STK35, CDK16, PIP5K1A, STK3, MAP3K5, ROCK2, EGFR, OSR1, FER, SRMS, MARK4, TAOK1, STK39, CDC42BPA, MYO3B, TLK2, SRPK3, STK32B, PIK3CD, TGFBR2, INSRR, ACVR1, MATK, CLK3, LTK, MAP3K15, HIPK3, CDK15, TNK1, LATS2, DCLK1, EPHB6, PAK1, TYRO3, LATS1, CDKL3, CDK4, STK17B, CSNK1G2, TBK1, CDK17, ACVR2B, TSSK1B, CAMKK2, NTRK2, PRKX, RPS6KB1, ITK, AKT1, MAPK15, BMX, MARK3, MAP2K4, NEK5, CSK, MAP3K6, PRKCD, TLK1, PAK3, MAP2K3, PIM1, MKNK2, DCLK3, GSK3A, MERTK, MAP3K10, RIPK2, FYN, STK26, ACVR1B, CAMKK1, CAMK2D, SNRK, HUNK, EIF2AK1, WEE1, STK32A, NEK7, PLK3, DAPK3, WNK3, PIKFYVE, PTK6, STK10, AKT2, ROS1, MAP4K4, SGK3, PIP4K2C, WNK2, CSNK2A2, CLK1, AAK1, PDGFRA, BMPR1B, NEK10, IGF1R, GRK3, VRK2, DSTYK, PIK3CA, MAP4K1, AKT3, MKNK1, FGFR4, ALK, SYK, MARK2, MAP3K2, BMPR2, EPHA2, PLK1, AURKA, DCLK2, PRKCI, PHKG2, NEK2, MAPK9, CDK13, SIK3, EPHA4, DAPK1, HCK, ULK1, MAP4K5, PIP4K2B, MARK1, PIM3, NEK6, CILK1, FLT1, SIK2, MAPK3, BRAF, ERN1, STK11, EPHA3, CHEK1, MAP3K19, GRK7, MAP4K3, FLT3, CDK8, NUAK2, AXL, CSNK1A1L, TSSK3, INSR, HIPK4, PDPK1, CLK4, DYRK1A, NEK9, CDKL5, MAPK10, FGFR3, PIK3CB, PIK3C3, PTK2, SGK2, NTRK1, FLT4, MAP2K1, CDK11B, CSNK1A1, TIE1, NIM1K, KDR, MYLK2, CAMK2B, CDK2, KIT, NLK, BTK, IKBKB, CAMK1, CAMK1D, EPHB1, TESK1, WNK1, MAPKAPK2, MTOR, PAK6, CSNK1D, ROCK1, TEK, RIOK2, CDC42BPB, BLK, MAP3K1, PRKCH, MYO3A, CHEK2, STK38L, BMP2K, CSNK2A1, CAMK2A, STK24, ACVRL1, CAMK4, TNIK, MAP3K3, PLK4, PRKG2, PKN2, EPHA5, PDGFRB, MAP2K5, SRPK2, TNK2, COQ8A, SGK1, MYLK4, MST1, NEK1, MAP2K7, DMPK, HIPK2, WNK4, EPHA8, STK17A, CSF1R, MAPKAPK5, SLK, COQ8B, STK36, PKN1, PAK2, CHUK, SRC, ZAP70, GRK2, LIMK2, LYN, DYRK1B, PLK2, FES, PIM2, PRKD1

Column: jm1c01853_si_003.xlsx-US073-0016151-O_GVW001-01-p-000-Column2
Caption: jm1c01853_si_003.xlsx
Genes (389): CSNK1E, PRKD1, CDK15, TRPM6, VRK2, RPS6KA6, PRP4K, NEK1, TBK1, PAK2, ANKK1, MYO3A, NEK9, STK16, DMPK, PLK4, RPS6KA1, CHEK2, JAK3, SBK1, MINK1, STK17A, FGR, PLK1, CAMK2G, PRKCH, MAP3K6, GRK7, CDK14, SRC, PRKCI, CLK2, MAP4K1, MUSK, PAK1, PHKG1, FLT1, DDR2, RPS6KB1, DAPK2, COQ8B, CDC42BPA, MAPK10, ULK3, PIP5K1C, PIM2, MAPK1, TAOK1, MYO3B, MAPK8, SGK1, TSSK3, CSNK2A2, PTK2B, BMP2K, PRKAA2, CDK11A, DSTYK, PIK3C2G, PRKCD, TESK1, GRK2, OXSR1, CILK1, NTRK1, MYLK4, EPHA8, SGK2, CSNK1A1, SLK, FES, MAP3K1, GAK, CIT, CSNK1G1, KDR, ACVR2B, TAOK3, SNRK, CASK, STK3, RIPK1, LIMK1, STK11, AKT3, HUNK, CLK3, WNK2, CDK5, COQ8A, PIK3CB, TIE1, ROCK1, STK39, WNK3, MAP3K2, EPHA5, PIK3CG, MAPK7, HASPIN, GRK3, CSK, WEE1, MAP4K3, TLK1, NEK4, MAP3K13, NEK11, MAP2K7, CHUK, CSNK1G2, DAPK3, EIF2AK4, BMPR2, EPHA6, BUB1, MYLK3, CAMK1D, CLK4, EIF2AK1, MELK, ABL1, NEK6, PRKACA, TAOK2, TNNI3K, PNCK, LTK, SRMS, AXL, CDKL3, JAK1, CDK4, RIPK4, NEK3, MATK, BMX, STK33, MAP2K2, DYRK1B, FLT3, GRK4, STK32B, AURKB, EPHB1, STK26, ACVRL1, TNK2, CAMK4, AURKA, FGFR2, RPS6KA5, ULK2, YES1, HIPK4, MET, PIM1, ITK, AKT1, AKT2, ZAP70, CDK8, BTK, MAPK15, PAK6, NEK2, CDK11B, FRK, TNIK, PDPK1, CAMK1, MERTK, BRSK1, PIKFYVE, DCLK2, EPHA7, SGK3, MAP2K5, PRKAA1, BMPR1B, CAMKK2, TLK2, PAK5, MYLK, TTK, NUAK2, MAP3K15, EPHA4, IRAK4, CDKL5, STK32A, CDC42BPG, NUAK1, DYRK2, BRSK2, PKMYT1, CSNK1D, RPS6KA4, NTRK2, CAMK2A, CAMK2B, STK35, PIK3CD, EPHA2, BMPR1A, LCK, MAPK9, TXK, DAPK1, GRK1, MAP4K4, DCLK3, PIP5K1A, SIK2, MAP3K5, CDK2, PRKG2, MAPK6, CDKL1, IGF1R, PLK3, MAP4K2, MAPK11, RET, ERBB3, MTOR, CSNK2A1, CSNK1G3, PIK3C3, PRKCE, HCK, MAPKAPK5, HIPK1, NLK, IRAK1, INSRR, MAP3K3, EGFR, MST1R, STK25, CDK16, LYN, MARK3, CDK17, EIF2AK2, PAK4, HIPK3, TYRO3, DYRK1A, ACVR2A, PIP4K2C, IKBKB, EPHB3, LIMK2, RPS6KA3, CHEK1, GSK3A, AURKC, RIOK3, MAP3K14, MAPK3, PKN1, CDK13, FGFR3, PKN2, STK17B, MAPKAPK2, MAP3K4, EPHB6, TSSK1B, TEK, NEK7, CDKL2, ABL2, CDK3, EPHA1, CAMK2D, FYN, FGFR4, STK32C, PRKX, PIK3C2B, TNK1, NEK10, PRKD2, SYK, MKNK2, CLK1, CAMK1G, LATS2, MAP3K19, MAK, LRRK2, MAP2K1, FLT4, ACVR1B, LATS1, MAP2K3, RIOK1, MAP3K7, PIK3CA, STK36, CDK7, MAP4K5, PRKG1, MAP3K10, NTRK3, PTK2, ERN1, SRPK3, SRPK2, RIOK2, MAST1, ERBB2, MAPK14, EPHB4, MARK2, FGFR1, DDR1, MAPK4, RAF1, INSR, PDGFRA, SRPK1, MARK4, ACVR1, DCLK1, PRKD3, STK10, GSK3B, BLK, AAK1, RPS6KA2, STK38L, PDGFRB, CDK9, WEE2, HIPK2, PI4KB, PHKG2, PIP4K2B, MAPK12, TGFBR2, PRKCQ, MAP3K9, MAP3K12, IRAK3, JAK2, PTK6, TYK2, WNK4, PIM3, TGFBR1, STK38, FER, CDK18, BRAF, KIT, ROCK2, PLK2, STK4, NEK5, CAMKK1, MAP2K6, ALK, MAP2K4, MAPK13, MYLK2, CDK19, TEC, MARK1, ROS1, MAP3K20, MKNK1, MAP3K11, PRKACB, IKBKE, SIK1, EPHB2, ERBB4, ULK1, WNK1, RIPK2, CSF1R, PAK3, EPHA3, STK24, CDC42BPB, CSNK1A1L
